Paper: PMC9235348
Source: Rummagene, which extracts columns of genes from supplementary tables. Genes are given as human symbols even where the study used another organism, and not in the table's order.

Column: DataSheet_1.docx-0-Gene
Caption: demand panel” is composed by 45 genes causative of dysglicemia and its complications ( **Supplementary Table 1**)  Click here for additional data file
Genes (37): ABCC8 AIRE ALMS1 APPL1 AQP2 AVPR2 BBS1 BLK CISD2 DIAPH1 GATA4 GATA6 GCK GJB2 GLIS3 GLUD1 IL2RA INS INSR KCNJ11 LRBA MAGEL2 OPA1 OPA3 PAX4 PAX6 POU3F4 RFX6 SEL1L SH2B1 SLC5A2 SOX17 SOX9 STAT1 STAT3 STAT5B WFS1
